Paper: PMC6475670
Gene lists read by software from the paper's tables and supplementary files (Rummagene). Names were converted to human gene symbols, whatever the organism studied; row order is not kept.

Column: WJGO-11-281.nxml--Unnamed_0
Caption: in the TNF-α pathway showed an intricate network of positive correlations in GC (Table **2**)  Correlation analysis between mRNA expression and tumor necrosis factor-α pathway genes in gastric cancerTNFR1TNFR2TRADDTRAF2CFLIPCASP8CASP3NFKB1NFKB2
Genes (8): TRAF2, TNFRSF1A, CASP3, TNFRSF1B, NFKB2, CASP8, TRADD, NFKB1
